Paper: PMC9203705
Gene lists read by software from the paper's tables and supplementary files (Rummagene). Names were converted to human gene symbols, whatever the organism studied; row order is not kept.

Column: 10.1182-2021014723_bloodbld2021014723-suppl1.pdf-5-Gene; bloodBLD2021014723-suppl1.pdf-5-Gene
Caption: Supplement File 2
Genes (15): ARID1A, CREBBP, CXCR4, DNMT3A, ERG, FLT3, KRAS, MEF2C, NRAS, PAX5, PTPN11, RUNX1, TET2, TP53, U2AF1

Column: 10.1182-2021014723_bloodbld2021014723-suppl2.xlsx-Supp_Table_4-Supplementary_Table_4_List_of_genes_identified_by_WGCNA_corresponding_to_genes_expressed_by_chromosome_Y_in_male_patients; bloodBLD2021014723-suppl2.xlsx-Supp_Table_4-Supplementary_Table_4_List_of_genes_identified_by_WGCNA_corresponding_to_genes_expressed_by_chromosome_Y_in_male_patients
Caption: Supplement File 2
Genes (12): DDX3Y, EIF1AY, KDM5D, NLGN4Y, RPS4Y1, RPS4Y2, TBL1Y, TMSB4Y, USP9Y, UTY, VIPR2, ZFY

Column: 10.1182-2021014723_bloodbld2021014723-suppl2.xlsx-Supp_Table_5-Supplementary_Table_5_List_of_genes_identified_by_WGCNA_corresponding_to_the_CDX2_UBTF_cluster; bloodBLD2021014723-suppl2.xlsx-Supp_Table_5-Supplementary_Table_5_List_of_genes_identified_by_WGCNA_corresponding_to_the_CDX2_UBTF_cluster
Caption: Supplement File 2
Genes (205): ABCB4, ADARB2, ADCY1, ADGRB2, ADGRL3, AKAP12, ANKRD30B, ANTXR1, APBA1, APBB2, ARHGAP42, ARRDC4, ASIC1, BCAR3, BEND7, BIVM, BMP3, C3orf70, CA8, CACHD1, CACNA2D1, CAP2, CDCP1, CDH13, CDH2, CDH4, CDH7, CDX2, CEP70, CHRNA3, CHRNB4, CLEC4A, CLEC4M, CNKSR3, COL24A1, COL27A1, CYB5R2, DAPK1, DAPL1, DLG5, DMRTA1, DMXL2, DNAH11, DPF3, DSEL, DSG2, EMCN, ENOX1, EXT1, EYA4, FAIM, FAM110C, FAM171B, FAT1, FAT3, FCGR2B, FCGR2C, FGD1, FGFR1, FJX1, FKBP9, FNDC5, FRZB, FST, FSTL4, FSTL5, GFRA1, GNAI1, GNG11, GRIP1, HHIP, HMGA2, HOMER1, HS3ST3B1, IGF1R, IL12RB2, IRS1, ITGA6, JCAD, KALRN, KAZN, KCNK3, KCNMB3, KHDRBS2, KIAA1217, KIAA1549, KIAA1549L, KLHL29, KLRF2, LARGE1, LGR5, LIMCH1, LIMS1, LRFN2, LRRC3B, LRRN1, LYSMD2, MAGI1, MAMLD1, MAN1A1, MARK1, MAST4, MDGA1, MECOM, MEGF11, MOXD1, MPIG6B, MPPED2, MTCL1, NADK2, NAV2, NEBL, NETO1, NPNT, NPR3, NR6A1, NRG3, NSUN7, NTN1, NTRK3, OPRK1, OR13A1, OVCH2, PABPC4L, PARD6G, PCDH10, PCDH17, PCDH9, PCLO, PDGFC, PHYH, PITPNC1, PLCB4, PLD5, PLXNA2, POU4F1, PPM1L, PPP1R14C, PPP1R9A, PREX2, PRKD1, PRKG1, PRL, PTGDR, PTPRD, PTPRG, PTPRK, PYGO1, RANBP3L, RASAL2, RASSF8, RBM24, RGMB, RNF150, RYR3, SBSPON, SCN3B, SDC2, SDK1, SEMA5B, SEMA6D, SETBP1, SEZ6L, SHE, SHROOM3, SIPA1L2, SLC12A3, SLC16A9, SLC41A1, SLC4A8, SLC6A20, SLIT2, SLITRK4, SLITRK5, SMAD1, SNX25, SPATS2L, SPEF2, SPON1, SPP1, SPRY4, STAP1, STK33, TBC1D9, TFPI, THSD7A, TINAGL1, TMOD2, TMPRSS15, TNFSF4, TRIM24, TSPYL5, TUSC3, TXLNB, TXNRD3, UCHL1, UNC79, UST, VAV3, XKR4, ZNF208, ZNF532, ZNF560, ZNF792, ZSWIM6

Column: 10.1182-2021014723_bloodbld2021014723-suppl2.xlsx-Supp_Table_6-Supplementary_Table_6_Final_list_of_235_genes_retained_for_unsupervised_hierarchical_bi-clustering_and_tSNE; bloodBLD2021014723-suppl2.xlsx-Supp_Table_6-Supplementary_Table_6_Final_list_of_235_genes_retained_for_unsupervised_hierarchical_bi-clustering_and_tSNE
Caption: Supplement File 2
Genes (215): AASS, ABCA9, ABHD17A, ADGRA3, ADGRF1, ADGRG1, ADM, AGAP1, AKAP12, ANKRD30B, ANKRD33B, APBA1, APBB2, ARHGAP29, ARHGAP32, ARHGEF17, ARPP21, ATRNL1, BAALC, BAHCC1, BCL6B, BEST3, BMP2, BMP3, BTNL9, CACNA2D4, CALN1, CAPN15, CCN2, CCNA1, CD109, CD34, CD9, CEBPA, CECR2, CEMIP, CHST2, CLEC11A, CLEC14A, COL24A1, COL27A1, COL5A1, CPXM1, CSMD1, CYB5R2, CYGB, DAPK1, DCHS1, DDIT4L, DLL1, DNTT, DPEP1, DTX1, ECM1, EFEMP1, EGFL7, EGR1, EGR3, EMP1, EPHA7, F13A1, FAM171A1, FASN, FAT1, FGFR1, FKBP8, FLT1, FLT3, FLT4, FOSB, GNAI1, GPM6B, GPR176, GPSM1, GREM1, H1-10, HBEGF, HLA-DQB1, HSPB1, HSPG2, HTRA3, ID3, IFNLR1, IGF2BP2, IGF2BP3, IGLL1, IGLL5, IRX1, ITGA6, JCAD, JUNB, KCNQ5, KLF9, LAMA3, LAMP5, LCN10, LCN6, LGALS1, LGR5, LGR6, LMNA, LPAR6, MACROD2, MAFF, MBD3, MCAM, MEIS1, MIF, MME, MMP14, MMP17, MN1, MPIG6B, MPPED2, MT1X, MTCL1, MTSS2, MYO10, MYO18B, MYRIP, MZT2B, N4BP3, NAV2, NECTIN2, NEGR1, NEIL1, NETO1, NPDC1, NPR3, NPTX1, NPY, NR4A1, NR4A2, NR4A3, NRN1, NT5E, OVCH2, PALM, PCDH10, PCDH17, PCDH9, PDGFA, PDGFRB, PHGDH, PLEC, PLEKHG4B, PLK2, PLVAP, POU4F1, PROM1, PRX, PTGDR, PTPN14, PTPRCAP, PTPRD, PTPRK, PTPRM, PXDN, RAG1, RAPGEF5, RASD1, RCAN1, RGMB, RGS1, RGS16, RGS9, RHPN1, RIMS3, S100A16, SALL4, SCN3A, SDC2, SDK2, SEMA6A, SERINC2, SERPINE1, SETBP1, SHANK1, SHANK3, SIPA1L2, SLIT2, SLITRK4, SMAD1, SNAI1, SNX9, SOCS2, SOX11, SPATS2L, SPON1, SPRY1, SPRY2, STAB1, STAG3, SYT1, TCL1A, TENM4, TFPI, THSD7A, TIAM2, TINAGL1, TMEM236, TMPRSS15, TP53INP1, TTC28, TUBB6, UGT3A2, UNC13B, UNC79, USP6, VAT1L, VLDLR, VPREB1, WFS1, XIRP1, ZNF711

Column: 10.1182-2021014723_bloodbld2021014723-suppl2.xlsx-Supp_Table_7-Supplementary_Table_7_Top-list_genes_differentially_expressed_in_CDX2_UBTF_ALL_pvalue_10-7_and_log2_fold_change_3; bloodBLD2021014723-suppl2.xlsx-Supp_Table_7-Supplementary_Table_7_Top-list_genes_differentially_expressed_in_CDX2_UBTF_ALL_pvalue_10-7_and_log2_fold_change_3
Caption: Supplement File 2
Genes (100): ADCY1, ADGRB2, ADGRL3, AKAP12, ANKRD30B, APBA1, BEND7, C3orf70, CA8, CACHD1, CD34, CD9, CDH13, CDH2, CDH4, CDH7, CDX2, CHRNA3, CLEC11A, CLEC4A, CNKSR3, COL24A1, COL27A1, CYB5R2, CYGB, DAPK1, DENND3, DNAH11, DPF3, EYA4, FAT1, FCGR2B, FCGR2C, FLT4, FST, FSTL4, FSTL5, GRIP1, HMGA2, IGF2BP2, IGF2BP3, IGLL1, IL12RB2, KCNK3, KIAA1549, KIAA1549L, LAMP5, LGR5, LIMCH1, LRRN1, MDGA1, MECOM, MEGF11, MEIS1, MPPED2, NPNT, NPR3, OVCH2, PALM, PCDH10, PCDH17, PDGFC, PHYH, PLCB4, PLD5, PLXNA2, POU4F1, PPP1R14C, PPP1R9A, PREX2, PTGDR, PTK7, PTPRG, PTPRK, PYGO1, RAB34, RBM24, RGMB, SDK1, SEMA6A, SETBP1, SHANK1, SLC16A9, SLC4A8, SLIT2, SLITRK4, SNX25, SPON1, SPRY2, TFPI, THSD7A, TINAGL1, TMPRSS15, TP73, TSPYL5, TUSC3, UCHL1, XKR4, ZNF208, ZNF532

Column: 10.1182-2021014723_bloodbld2021014723-suppl2.xlsx-Supp_Table_11-Supplementary_Table_11_GSEA_core_genes_lists; bloodBLD2021014723-suppl2.xlsx-Supp_Table_11-Supplementary_Table_11_GSEA_core_genes_lists
Caption: Supplement File 2
Genes (43): ABTB2, ADARB2, ADGRL3, CD34, CDH7, CDX2, CLCN5, COL24A1, COL27A1, DPF3, ESAM, FLI1, HHAT, HHEX, HHIP, HLX, HS3ST3B1, KAZALD1, KCNK12, KCNQ3, LAMP5, LGR5, LYSMD2, MYO5B, NAV2, NPNT, NPR3, NTN1, PCDH17, PLXNA2, POU4F1, PTGDR, PTGER4, RASSF5, RYR3, SLCO5A1, SLIT2, SPON1, STK32B, TMOD2, TP73, ZEB2, ZFHX3

Column: 10.1182-2021014723_bloodbld2021014723-suppl2.xlsx-Supp_Table_11-Unnamed_4; bloodBLD2021014723-suppl2.xlsx-Supp_Table_11-Unnamed_4
Caption: Supplement File 2
Genes (60): ANGPT1, ARHGAP22, B4GALT6, BAALC, BIVM, CCDC6, CD34, CDK2AP1, CNKSR3, COL24A1, CRIM1, CRISPLD1, DAPK1, DSG2, FAIM, FAM171B, GNAI1, HHEX, HMGA2, IQGAP2, JADE3, KDM5B, LIMCH1, MAST4, MEGF6, MEIS1, MEST, MMP28, NEGR1, NPR3, NRIP1, OBSL1, PDGFC, PLCB1, PLCB4, PLEKHA5, PREX2, RAVER2, SCN3A, SH3RF1, SLC16A14, SLC39A10, SLC9A7, SLITRK4, SMAD1, SOCS2, SOCS6, SPIN4, TBC1D24, TFPI, TMEM38B, TNFRSF21, TNS3, TRIM24, TSPYL5, TUSC1, TXNRD3, VAV3, ZBTB8A, ZNRF1

Column: 10.1182-2021014723_bloodbld2021014723-suppl2.xlsx-Supp_Table_11-Unnamed_8; bloodBLD2021014723-suppl2.xlsx-Supp_Table_11-Unnamed_8
Caption: Supplement File 2
Genes (36): ADARB2, AK5, APBA1, B4GALT6, CD24, CDH13, CDH4, ENOX1, FNBP1L, KIAA1549, KLHL29, LRRC37A3, LRRC3B, MEST, MPPED2, MYO5A, OPRK1, PBX3, PCDH17, PLEKHA6, PRRT4, RNF125, RUFY3, SCN3A, SCN3B, SDC2, SEZ6L, SH3PXD2A, SLC9A7, SLITRK4, SLITRK5, SPIN4, TMOD2, UBASH3B, UCHL1, XKR4

Column: 10.1182-2021014723_bloodbld2021014723-suppl2.xlsx-Supp_Table_11-Unnamed_12; bloodBLD2021014723-suppl2.xlsx-Supp_Table_11-Unnamed_12
Caption: Supplement File 2
Genes (16): CDH13, CDH2, CDH4, CDH7, DCHS1, DSG2, ESAM, FAT1, FAT3, OBSL1, PCDH10, PCDH17, PCDH9, PCDHGC3, SDK1, SDK2

Column: 10.1182-2021014723_bloodbld2021014723-suppl2.xlsx-Supp_Table_11-Unnamed_16; bloodBLD2021014723-suppl2.xlsx-Supp_Table_11-Unnamed_16
Caption: Supplement File 2
Genes (50): ACACA, ACSL3, ADIPOR2, ALDOA, ARPC5L, BHLHE40, BTG2, BUB1, CD9, CDKN1A, DDIT3, DDIT4, DHCR7, EBP, ELOVL5, ETF1, FDXR, FKBP2, GAPDH, GBE1, GLRX, GSR, HMGCS1, IDI1, INSIG1, LDHA, LTA4H, MAP2K3, MTHFD2, P4HA1, PGM1, POLR3G, PPA1, PSMA3, PSMG1, SERPINH1, SHMT2, SLC1A4, SLC7A5, SORD, SQSTM1, SRD5A1, SSR1, TBK1, TMEM97, TRIB3, TXNRD1, UFM1, USO1, XBP1

Column: 10.1182-2021014723_bloodbld2021014723-suppl2.xlsx-Supp_Table_11-Unnamed_20; bloodBLD2021014723-suppl2.xlsx-Supp_Table_11-Unnamed_20
Caption: Supplement File 2
Genes (96): ANP32E, ATAD2, AURKB, BARD1, BIRC5, BRCA2, BRMS1L, BUB1B, CCNB2, CCNE1, CCP110, CDC20, CDCA3, CDCA8, CDK1, CDKN1A, CDKN1B, CDKN2A, CDKN3, CENPE, CENPM, CHEK1, CHEK2, CIT, CKS1B, CKS2, DCLRE1B, DEK, DEPDC1, DIAPH3, DNMT1, DONSON, DSCC1, E2F8, EIF2S1, ESPL1, GINS1, GINS3, GINS4, HELLS, HMGB2, HMMR, IPO7, KIF18B, KIF22, KIF2C, KIF4A, KPNA2, LBR, LIG1, MAD2L1, MELK, MKI67, MMS22L, MTHFD2, MXD3, MYBL2, NAA38, NBN, ORC6, PLK1, PLK4, POLD1, POLE, POLE4, PPP1R8, PRDX4, PRIM2, PRPS1, PSMC3IP, PTTG1, RACGAP1, RAD51AP1, RAD51C, RFC2, RFC3, RNASEH2A, SHMT1, SLBP, SMC4, SPAG5, SPC24, SPC25, STMN1, SUV39H1, TACC3, TCF19, TIPIN, TK1, TOP2A, TUBB, UBE2S, UBR7, UNG, WDR90, ZW10

Column: 10.1182-2021014723_bloodbld2021014723-suppl2.xlsx-Supp_Table_13-Supplementary_Table_13_Panel_of_genes_for_targeted_NGS; bloodBLD2021014723-suppl2.xlsx-Supp_Table_13-Supplementary_Table_13_Panel_of_genes_for_targeted_NGS
Caption: Supplement File 2
Genes (184): ABL1, ABL2, ADARB2, ADD3, ANK3, ANKRD11, ARHGAP24, ARID1A, ARID1B, ARID2, ARID5B, ARMC2, ARPP21, ASXL1, ASXL2, ASXL3, ATF7IP, ATM, ATP10A, ATP5PO, ATRX, AUTS2, BACH2, BCOR, BIRC6, BLK, BLNK, BRAF, BTG1, BTK, BTLA, CACNA1E, CBL, CBLB, CBR1, CBR3, CD19, CD200, CD22, CD36, CD58, CDK6, CDKN1B, CDKN2A, CDKN2B, CDX2, CEP72, CHD2, CHD4, CPA2, CRADD, CREBBP, CRLF2, CSF1R, CSF2RA, CSF3R, CTCF, DDX3X, DIS3, DLEU7, DMD, DNMT3A, DOT1L, EBF1, ELF1, EP300, EPOR, ERG, ETV6, EZH2, FAT1, FAT2, FAT4, FBXW7, FHIT, FLNB, FLT3, FOCAD, FOXN3, GAB1, HBS1L, ID3, IDH1, IDH2, IKZF1, IKZF2, IKZF3, IL7R, INO80, JAK1, JAK2, JAK3, JMJD1C, KDM2B, KDM6A, KIT, KMT2A, KMT2C, KMT2D, KRAS, LCOR, LEF1, LRRC8C, LYN, MAP3K2, MAX, MEF2C, MLH1, MLLT3, MPL, MSH2, MSH6, MYC, NCOA6, NF1, NOTCH2, NR3C1, NR3C2, NRAS, NRIP1, NRXN1, NT5C2, NTRK3, NUCLEOLIN, NUDT15, NUP214, P2RY8, PAN3, PAX5, PCM1, PDGFRA, PDGFRB, PIK3CA, PRKCE, PRKCH, PRPS1, PTEN, PTK2B, PTPN11, PTPN2, PTPRC, PTPRD, RAD21, RAG1, RAG2, RAP1GDS1, RB1, RELN, RGS6, RIT1, RUNX1, RUNX2, SEMA7A, SERP2, SESN1, SETBP1, SETD2, SF1, SF3B1, SH2B3, SLX4IP, SPRED1, STT3B, SYK, TBL1XR1, TCF12, TCF3, TCF4, TENM4, TET1, TET2, TOX, TP53, TPMT, TYK2, U2AF1, ULK2, USP9X, VPREB1, WAC, ZCCHC7, ZEB2, ZFP36L2, ZNF384
